Paper: PMC6474906
Source: Rummagene, which extracts columns of genes from supplementary tables. Genes are given as human symbols even where the study used another organism, and not in the table's order.

Column: 41598_2019_42345_MOESM1_ESM.docx-0-Cytokine
Caption: TCGA. We then selected a panel of 27 clinically detectable inflammatory cytokines (Supplementary Table **1**)  Supplementary materials
Genes (17): IL7 IL9 IL13 CXCL10 CCL2 IL2 IL17A IL5 CCL5 VEGFA IL10 IFNG IL15 TNF IL6 IL1RN IL4

Column: 41598_2019_42345_MOESM1_ESM.docx-0-Gene
Caption: TCGA. We then selected a panel of 27 clinically detectable inflammatory cytokines (Supplementary Table **1**)  Supplementary materials
Genes (26): IL13 VEGFA CCL3 IL10 CCL11 IL2 CCL4 IL5 IL1RN TNF CCL5 IL1B FGF2 IL4 IL7 CSF2 IL17A PDGFRB IL6 IL9 IL15 IFNG CXCL8 CXCL10 CCL2 CSF3

Column: 41598_2019_42345_MOESM1_ESM.docx-1-Gene; 41598_2019_42345_MOESM1_ESM.docx-2-Gene
Caption: TCGA. We then selected a panel of 27 clinically detectable inflammatory cytokines (Supplementary Table **1**)  Supplementary materials
Genes (28): CSF2 PDGFRB IL7 CCL3 IL1RN CXCL10 IL17A IL2 IL12B IL15 IL1B VEGFA CCL5 IL9 IFNG CSF3 CXCL8 IL13 IL5 FGF2 IL12A IL10 IL4 CCL4 CCL11 TNF IL6 CCL2

Column: 41598_2019_42345_MOESM1_ESM.docx-5-Cytokine
Caption: TCGA. We then selected a panel of 27 clinically detectable inflammatory cytokines (Supplementary Table **1**)  Supplementary materials
Genes (20): TNF CXCL8 CSF3 CCL11 IL4 CCL5 IL9 IL1B IL2 CCL4 IL15 IL13 CSF2 IL12B IL12A PDGFRB IL10 CXCL10 IL6 VEGFA

Column: 41598_2019_42345_MOESM1_ESM.docx-6-Cytokine
Caption: TCGA. We then selected a panel of 27 clinically detectable inflammatory cytokines (Supplementary Table **1**)  Supplementary materials
Genes (18): IL10 CXCL10 IL15 IL9 IL1B TNF IL6 CSF3 IL5 CXCL8 IL2 FGF2 IL4 VEGFA IL12B CCL2 CCL3 IL12A
